Paper: PMC9004462
Gene lists read by software from the paper's tables and supplementary files (Rummagene). Names were converted to human gene symbols, whatever the organism studied; row order is not kept.

Column: Table_1.xlsx-Discovery_dataset_1A-Unnamed_1
Caption: derived from DFTD infected devils relative to those from healthy controls (Figure 2B and **Table S1A**)  Click here for additional data file
Genes (240): ATP5F1B, APOE, PTN, CETP, ALDOC, ANGPTL6, C8G, GPLD1, RAB1A, SERPINH1, ANXA2, ACTR3, LIMS1, SERPING1, RAP1A, F5, JCHAIN, ECM1, LRP1, CFH, LAP3, KRT2, C7, C1R, ARHGDIB, MASP1, UBA52, GP1BA, TUBB2A, ACTB, RAC1, CPNE1, ACP3, S100A8, ANXA4, PROZ, COL7A1, F10, RAB5C, ARF6, FGL1, RELN, C1S, PYGB, HMCN2, FBLN1, RAB11A, CRP, C8A, ITIH1, LPL, OIT3, S100A9, COLEC11, CLU, COL6A1, HRG, THBS1, PCYOX1, KLKB1, LAMB1, TKT, LCAT, APMAP, STOM, ANXA11, HSP90AA1, PGK1, C1QC, CCDC3, CD5L, AHSG, COL4A2, RAB7A, HPX, ADGRF5, LDLR, PSMC1, TNC, C9, ILK, SERPINA10, EHD3, CCN2, MYL6, F2, CLTC, HSPA8, HSPA5, FGG, F12, CCT3, EEF1A1, SERPIND1, COL3A1, APOH, APOA5, CP, VCL, COMP, VTN, VWF, LCP1, AGT, SEMA6B, TGFBI, PIGR, RPS8, TFRC, ITGB1, ALB, VIM, APCS, KNG1, COL1A1, BIN2, MYH10, PTPRC, MASP2, APOD, SEPTIN7, COLEC10, SLC4A1, SERPINC1, PKHD1L1, LIPG, ANK1, ANXA7, ITGA2B, MFAP4, THBS4, IGH, CCT7, APOA2, FN1, TUBA4A, C4BPA, GC, GPX3, PTX3, CFB, AMBP, HSPD1, PFN1, CRTAC1, APP, FETUB, APOB, CD79A, VCP, YWHAZ, A2M, PARVB, FLNA, ACTG2, TIMP3, LAMC1, VCAN, STXBP2, NAP1L1, GSN, HSPA2, ARF1, CLEC3B, PABPC1, CAPZB, FGA, APOC3, PKM, C5, ANXA1, EPX, COL6A3, APOA1, KRT13, IGFALS, ELANE, DNPEP, CD9, PLTP, PROS1, MPO, KRT24, ANGPTL3, F13B, SERPINA1, COL1A2, CD36, CAPZA2, ITIH2, ACTN1, HYOU1, RAP1B, EEF2, COL12A1, EZR, LAMA2, APOF, GAPDH, MYH9, RHOA, ADIPOQ, CCT4, YWHAQ, TNN, PTGDS, SRI, MYL12B, F11, CFP, GNB2, GNAI2, APOC2, C6, PLA2G7, PRG4, FLNC, ZP1, HABP2, PPIA, PLEK, FGB, TLN1, F8, LAMB2, ITGB3, KRT14, SRGN, SELP, KRT77, CFL1, SPP2, COL6A2, ITIH3, PSMA7, KRT5, SERPINA6, DSTN, F13A1, QSOX1

Column: Table_1.xlsx-Validation_dataset_1B-Unnamed_1
Caption: derived from DFTD infected devils relative to those from healthy controls (Figure 2B and **Table S1A**)  Click here for additional data file
Genes (206): GSN, ANXA7, C5, C1R, CD5L, SLC4A1, MPO, ACTR3, PRG4, TKT, PROZ, COL6A3, LDLR, ATP5F1B, ITIH2, SERPIND1, GPLD1, DSTN, GP1BA, F11, MYH9, KRT2, PKHD1L1, ECM1, QSOX1, LPL, C4BPA, RELN, APOA5, F2, ACTG2, STXBP2, APOH, CAPZA2, SRI, CP, ARF6, C1S, ANGPTL3, HSP90AA1, ANGPTL6, FGB, ACTB, PLTP, ANXA1, C9, CPNE1, COL1A2, APOA1, SERPING1, PLEK, PTX3, ITIH1, APOB, UBA52, ITGB3, KRT13, CD79A, GC, APOC3, APOF, PARVB, HRG, AMBP, COL3A1, YWHAQ, H2AC1, PRDX2, CLU, PIGR, APOC2, APOA2, CFH, F13A1, RAB7A, LAMA2, ILK, HSPA5, JCHAIN, ACP3, PROS1, FGG, VCP, FGL1, S100A8, ADGRF5, RAC1, IGH, COL1A1, SEPTIN7, PTPRC, SERPINA6, VIM, CRTAC1, F5, LAMC1, ELANE, ALDOC, LRP1, CCN2, RAB11A, PPIA, EEF2, TLN1, LCAT, FGA, MYH10, TGFBI, COLEC11, C8G, LIPG, KRT5, KLKB1, TFRC, VTN, APCS, KNG1, THBS1, SELP, CETP, PCYOX1, C7, PSMA7, ALB, SERPINA1, TUBB2A, ANXA4, LCP1, KRT14, APP, PYGB, CLEC3B, AHSG, THBS4, C6, SERPINA10, PTN, CFP, ITIH3, C8A, KRT77, S100A9, EPX, ANK1, GPX3, AGT, PGK1, CLTC, ACTN1, ADIPOQ, A2M, APOD, SPP2, F10, CRP, TUBA4A, COL6A1, F8, CFB, PKM, HSPA8, BIN2, TIMP3, SERPINH1, PFN1, ITGA2B, SERPINC1, EEF1A1, IGFALS, FETUB, COLEC10, HPX, MYL6, APOE, MYL12B, VCL, MASP1, ANXA2, DNPEP, CD36, ANXA11, HGFAC, FLNC, EHD3, HABP2, OIT3, PLA2G7, LIMS1, ITGB1, ARF1, VWF, MFAP4, LRG1, RAP1B, FLNA, MASP2, FN1, TNC, YWHAZ, KRT24, STOM, LAMB1, COL6A2, APMAP, C1QC, LAP3
